Paper: PMC10275377
Source: Rummagene, which extracts columns of genes from supplementary tables. Genes are given as human symbols even where the study used another organism, and not in the table's order.

Column: v1.xml-Table_1-Regulator
Genes (7): DNMT1, DNMT3L, MBD1, MBD2, TET1, TET2, TET3
